Paper: PMC10305740 (part 3 of 3)
Source: Rummagene, which extracts columns of genes from supplementary tables. Genes are given as human symbols even where the study used another organism, and not in the table's order.

Column: pwac061_suppl_supplementary_table_s3.xlsx-Gene_sets-Unnamed_2
Caption: al., 2012; González et al., 2015; Wilkinson et al., 2018 (Figs. 3F, S2E and **Table S3**)  Click here for additional data file
Genes (110): ACTB, AGER, AOC2, AOC3, APOE, APP, BCL2, C9orf72, CAPN3, CCR2, CCR5, CD34, CD36, CD38, CD47, CHMP1B, CST3, CXCL9, CXCR3, DCD, DCTN4, DES, DNA2, DNAJB6, DYSF, EMD, EPHB2, FOXP3, FYCO1, GNE, GSN, GTF2H1, H1-0, HK1, HLA-A, HLA-B, HLA-C, HLA-DQA1, HLA-DQB1, HLA-DRB1, HLA-DRB3, HLA-DRB4, HLA-DRB5, HMGB1, HNRNPA1, HNRNPA2B1, ICOSLG, IFNG, IL1B, IL6, KDELR1, KHDRBS1, KLRG1, KRT20, LILRB1, LMNA, LOC102723996, MAP1LC3A, MAPK1, MAPT, MGME1, MLF1, MME, MMP1, MMP9, MOK, MS4A1, MSTN, MYH2, NFAT5, NOTCH4, NR3C1, NT5C1A, NUP62, OPA1, OPTN, PABPC1, PABPN1, PLAAT4, PMP22, POLG, POLG2, PSMB10, PSME1, PTPRC, RBM45, RIGI, ROBO3, RPS27A, RRM2B, SDC1, SERPINA3, SLC25A4, SNCA, SQSTM1, SYNM, TARDBP, TGFB1, THBS1, TIMP1, TNFRSF12A, TOMM40, TREX1, TRIM21, TTR, TWNK, TYMP, UBB, UCN2, VCP

Column: pwac061_suppl_supplementary_table_s3.xlsx-Gene_sets-Unnamed_3
Caption: al., 2012; González et al., 2015; Wilkinson et al., 2018 (Figs. 3F, S2E and **Table S3**)  Click here for additional data file
Genes (135): AASS, ABR, ACER2, ACTN3, AHCYL1, AKT3, AMPD1, ARHGAP26, ARID5B, ARL15, BCL6, C1orf21, CCDC60, CDH13, CDON, CELF2, CMYA5, DCAF6, DDI2, DDIT4, DMD, DTNA, DUSP1, DUXA, EGF, EGLN1, ELL, ERBB4, FAM13A, FBXL4, FBXO32, FGF13, FHIT, FILIP1, FKBP5, FNDC3A, FOXN3, FOXO1, FRY, GHR, GLRA2, GLUL, GOT1, GPATCH8, GPCPD1, GPM6B, HDAC4, HOMER1, INTS6, JARID2, KCNN3, KDM5B, LRRC2, MAPRE2, MBNL1, MCF2L, MED13L, MLXIP, MTUS1, MYOM1, MYPN, NCOA1, NDST4, NEGR1, PACRG, PANK1, PDK4, PDLIM3, PDLIM5, PDZRN3, PGM1, PHKA1, PHTF2, PIK3R1, PITPNC1, PKNOX2, PM20D2, PPM1B, PPM1L, PPP3CA, PRKCH, PSME4, PTPN13, RBFOX1, RBM24, RC3H1, RIMBP2, RNF150, RORA, SESN1, SH3BGR, SH3BP5, SIK2, SIPA1L2, SLC22A2, SLC22A3, SLC43A2, SLC44A1, SLC7A2, SLC7A8, SMG1, SMTNL2, SORBS1, SORBS2, SOX6, SPAG16, SPTBN1, SVIL, TBC1D15, TBX15, TENT2, TFDP2, THSD4, TMCC1, TMEM182, TMTC1, TNNT3, TP63, TRIM63, TSC22D1, TTC7B, TUT4, TXNDC9, TXNIP, UCP3, UGP2, UST, WDR20, ZBTB16, ZC3H12C, ZFAND5, ZFP36L1, ZMIZ1, ZMYM4, ZNF462

Column: pwac061.pdf-6-Unnamed_0
Genes (8): CADM2, CALCR, CDH19, FBN1, GSN, MUSK, NRXN1, THBS4

Column: pwac061.pdf-7-TP73
Genes (9): AKT3, BDNF, BLM, CREB3L2, ESR1, FOXO1, GHR, MAP3K5, UCP3
